Source: Rummagene, which extracts columns of genes from supplementary tables. Genes are given as human symbols even where the study used another organism, and not in the table's order.

Genes (21): MYOG PDHB HLA-C CEBPA FABP4 FASN SOD1 ACO2 PLIN1 PDHA1 ACAA2 GAPDH TOMM20 OPA1 PPARG MDH2 LIPE PC UCP1 SOD2 ATP2A1
Column: mmc3.xlsx-Foglio1-PROTEIN_SYMBOL

Paper: PMC11800085
